Source: Rummagene, which extracts columns of genes from supplementary tables. Genes are given as human symbols even where the study used another organism, and not in the table's order.

Genes (9): BRIP1, TP53, CHEK2, ATM, STK11, BRCA1, PTEN, BRCA2, PALB2
Column: pone.0265638.s003.xlsx-S2-S2_Table_Allele_frequencies_of_the_investigated_SNPs_in_the_Tunisian_population
Caption: calculated allele frequencies and defined haplotype tagging SNPs (htSNPs) for each gene of interest (**S2**)  Allele frequencies of the investigated SNPs in the Tunisian population.(XLSX)  Click here for additional data file

Paper: PMC8956157
